Paper: PMC9800635
Gene lists read by software from the paper's tables and supplementary files (Rummagene). Names were converted to human gene symbols, whatever the organism studied; row order is not kept.

Column: main.nxml--Gene
Caption: as their underlying mutations commonly occur in genes directly involved in lipid metabolic pathways (**Table 1**)  Hereditary myelin disorders secondary to mutations in lipid metabolic pathway-related genesACOX1HSD17B4ABCD1FA2HALDH3A2ARSA/PSAPGALCDEGS1DHCR7PEX7, GNPAT, AGPS, PEX5-LFAR1SELENOIPCYT2ACER3
Genes (12): ABCD1, ACER3, ACOX1, ALDH3A2, DEGS1, DHCR7, FA2H, FAR1, GALC, HSD17B4, PCYT2, SELENOI
